Paper: PMC8316978
Source: Rummagene, which extracts columns of genes from supplementary tables. Genes are given as human symbols even where the study used another organism, and not in the table's order.

Column: Table2.docx-0-Gene
Caption: Click here for additional data file
Genes (6): TCN1 ELANE PGLYRP1 HPSE ARG1 CRISP3
